Paper: PMC9014618
Gene lists read by software from the paper's tables and supplementary files (Rummagene). Names were converted to human gene symbols, whatever the organism studied; row order is not kept.

Column: 12958_2022_943_MOESM2_ESM.docx-0-Gene
Caption: mRNA was performed using HiScript II Q RT SuperMix for qPCR (+gDNA wiper) (Vazyme, R223-0**1**)  Additional file 2: Supplemental Table 1. Primers used for real-time PCR
Genes (11): ASPM, ATM, RPS6KB1, NUMA1, MTOR, GAPDH, PRKDC, SOD1, ATR, SIRT2, GPX4
